Gene lists read by software from the paper's tables and supplementary files (Rummagene). Names were converted to human gene symbols, whatever the organism studied; row order is not kept.

Genes (1852): A1CF A2M AAGAB ABCA7 ABCB1 ABCC3 ABCG2 ABHD11 ABHD12B ABHD3 ABL2 ABO ACAP1 ACE2 ACKR2 ACOT11 ACOT8 ACOXL ACSL5 ACSM3 ACSM5 ACSS2 ACSS3 ACTL8 ACVR1 ACY3 ADAMDEC1 ADAMTS12 ADAMTS3 ADAMTS4 ADAP1 ADAT3 ADCK5 ADGRF1 ADGRF4 ADGRG5 ADGRG7 ADGRL4 ADH1B ADH6 ADORA1 ADRA2C ADRB1 ADRB2 ADRB3 ADTRP AGBL2 AGFG2 AGMAT AGR2 AGR3 AGT AGTRAP AGXT AHCYL2 AIFM3 AIM2 AK1 AKAP19 AKAP5 AKR1B10 AKR7A3 AKR7L ALAS1 ALCAM ALDH18A1 ALDH1L1 ALDH4A1 ALPG ALPI ALS2CL AMN AMOTL2 AMPD1 ANKRD22 ANKRD40CL ANKS4B ANO7 ANO9 ANXA1 ANXA13 ANXA5 AOC1 AP1G2 AP1S3 APLN APOB APOBEC1 APOBEC3D APOBEC4 APOBR APOL4 APOLD1 APPL2 AQP12B AQP8 ARHGAP20 ARHGAP22 ARHGAP24 ARHGAP27 ARHGAP32 ARHGAP42 ARHGAP44 ARHGAP45 ARHGEF10L ARHGEF16 ARHGEF35 ARHGEF38 ARHGEF40 ARHGEF5 ARID3B ARID5B ARL14 ARMC9 ARRDC1 ARRDC2 ARSI ART1 ARTN ASB7 ASCL2 ASF1B ASPG ASPH ASPHD1 ASPHD2 ASPN ASPNAT ASS1 ATF3 ATF7 ATG16L2 ATG4D ATOH1 ATP10B ATP12A ATP13A4 ATP1A1 ATP1B1 ATP2A1 ATP2A3 ATP2C2 ATP6V1F ATP8B1 AURKA AURKB AVIL AXDND1 B3GALT5 B3GNT3 B3GNT6 B3GNT7 B4GALNT2 B4GALNT3 B4GALT4 BACH1 BAIAP2L2 BATF2 BATF3 BCAR3 BCAS1 BCL2L10 BCL2L14 BCL2L15 BDH1 BEST1 BEST2 BEST4 BFSP2 BGN BHLHE41 BICDL1 BICDL2 BIK BLK BLNK BMP2 BMP8A BNIP3 BNIP5 BNIPL BPNT1 BRICD5 BRIP1 BSPRY BST2 BTNL3 BTNL8 BTNL9 C10orf95 C11orf86 C11orf96 C12orf75 C19orf33 C1R C1S C1orf116 C1orf210 C1orf74 C21orf58 C2CD2 C2CD2L C3orf52 C3orf85 C5orf52 C6orf132 C7 C9orf152 CA1 CA12 CA4 CA7 CABYR CACFD1 CACNA1A CACNA1G CACNA1I CACYBP CADPS2 CALML4 CALML6 CAMK1 CAMK2N1 CAMSAP3 CANT1 CAPN12 CAPN13 CAPN15 CAPN2 CAPN5 CAPN6 CAPN8 CAPN9 CARD10 CARD11 CARMIL2 CASP10 CASP5 CASP7 CBARP CBLC CBR3 CC2D1A CCDC120 CCDC14 CCDC149 CCDC178 CCDC183 CCDC186 CCDC68 CCDC71L CCDC88B CCDC88C CCIN CCL19 CCL2 CCL28 CCL7 CCN1 CCN3 CCNB2 CCNE1 CCNE2 CCNG2 CCNI2 CCNJL CCR6 CCR7 CCR8 CCR9 CD160 CD164L2 CD177 CD19 CD22 CD24 CD276 CD2AP CD300E CD300LG CD44 CD58 CD79A CDA CDC20 CDC25B CDC42BPG CDC42EP2 CDC42EP4 CDC42SE2 CDC45 CDC50B CDCA7 CDCA8 CDCP1 CDH1 CDH11 CDH17 CDH6 CDHR1 CDHR2 CDHR5 CDK17 CDK18 CDK5RAP3 CDS1 CDT1 CDX1 CEACAM1 CEACAM21 CEACAM5 CEACAM6 CEACAM7 CEACAM8 CEBPG CELA3B CENPF CENPM CENPT CENPV CENPX CEP170B CEP85 CES1 CES3 CES4A CFAP144 CFAP65 CFAP70 CFAP73 CFAP92 CFLAR CFTR CGN CH25H CHAD CHDH CHKA CHMP2B CHMP4C CHP2 CHRD CHRNA1 CHST1 CHST5 CHSY3 CILP CIMAP1C CIMAP2 CKMT1A CKMT1B CLCA1 CLCA4 CLCN3 CLDN12 CLDN3 CLDN4 CLDN7 CLDN8 CLDN9 CLEC17A CLEC18B CLEC2D CLEC9A CLIC5 CLMN CLNK CLRN3 CLSTN2 CLTB CMAS CMBL CMTM4 CNGA1 CNKSR1 CNNM2 CNNM4 CNR2 CNTFR CNTNAP4 COL12A1 COL17A1 COL19A1 COL1A1 COL1A2 COL25A1 COL2A1 COL3A1 COL4A3 COL5A1 COL5A2 COL5A3 COL6A3 COLEC12 COMTD1 CORO2A COX5A COX6B2 COXFA4L2 COXFA4L3 CPA1 CPA3 CPLX3 CPNE5 CPT1B CPT2 CPTP CR2 CRACD CRACR2A CRACR2B CRB3 CREB3L1 CREB3L3 CREB5 CREM CRIP3 CRIPTO CRYAB CRYBB2 CRYBB3 CRYBG2 CSF1 CSF3 CSRNP1 CTNND1 CTRL CTSE CWH43 CXADR CXCL13 CXCL2 CXCL3 CXCL8 CXCR3 CXCR5 CXorf65 CYP19A1 CYP1B1 CYP2B6 CYP2C18 CYP2C19 CYP2C9 CYP2J2 CYP2S1 CYP2W1 CYP3A4 CYP3A5 CYP4F11 CYP4F12 CYP4F3 CYRIA CYSTM1 DACT1 DAO DAPK2 DCST2 DCUN1D3 DDC DDX60 DDX60L DEDD2 DEGS2 DENND1B DEPDC1B DGAT1 DGKA DGKI DGKQ DHCR24 DHRS11 DHX16 DHX32 DISP2 DLC1 DLEC1 DLG3 DLGAP1 DLGAP3 DLGAP4 DNAH8 DND1 DNM2 DOC2A DOCK5 DOK4 DOLPP1 DOP1B DPP4 DPYSL2 DQX1 DRGX DRICH1 DSC2 DSE DSG2 DSG3 DSP DTX4 DUOX2 DUSP1 DUSP21 DYRK2 DYRK3 E2F8 EAPP EBF3 EDAR EDN2 EDN3 EEIG1 EFCAB5 EFNA2 EFNA3 EFNA4 EGFLAM EGLN3 EGR1 EHF ELAPOR1 ELF3 ELK3 ELL2 ELMO3 ELN ELOVL2 ELOVL5 EMP3 ENG ENKUR ENO3 ENPEP ENPP3 ENTPD5 ENTPD8 EPB41L4B EPCAM EPHA1 EPHA10 EPN3 EPS8L1 EPS8L2 EPS8L3 ERBB2 ERFE ERLN ERMN ERN2 ERP27 ESCO2 ESPN ESRP2 ESRRA ETHE1 ETV5 EVX1 EXD3 EXOC3L4 EXPH5 EZH2 EZR F2RL1 F8 FA2H FAAH FAAH2 FABP1 FABP2 FADS6 FAM110B FAM110C FAM135A FAM167A FAM177B FAM20C FAM222A FAM234B FAM241A FAM24B FAM3D FANCA FANCD2 FANCF FANK1 FAP FAR2 FARP2 FASTKD1 FBLIM1 FBLN5 FBXO34 FCAMR FCN1 FCRL2 FCRL3 FDCSP FER1L6 FERMT1 FETUB FEV FFAR3 FFAR4 FGF14 FGF5 FGF7 FGFBP1 FGFBP2 FGFR4 FGGY FHDC1 FHIP1A FHIP1B FIBCD1 FITM1 FJX1 FLNB FMNL2 FMO1 FMO2 FMO3 FMO5 FNDC4 FOXA1 FOXA2 FOXD2 FOXK2 FOXL1 FOXM1 FOXN1 FOXP3 FOXRED2 FRAT2 FRK FRMD1 FRMD3 FRYL FSCN1 FSIP1 FSIP2 FST FSTL1 FUT2 FUT3 FUT5 FUT6 FXYD3 FZD8 GABRP GAK GAL3ST2 GALE GALK1 GALNT13 GALNT15 GALNT3 GALNT5 GALNT7 GALNT8 GALR2 GARIN5B GAS2L3 GAS7 GASK1A GBA3 GBP3 GCG GCNT3 GCSAM GDA GDPD2 GDPD3 GEN1 GFER GFI1 GFI1B GFUS GGH GGN GGT1 GGT6 GINS2 GIPC1 GIPC2 GIPR GJA4 GJB1 GJB2 GJB4 GLDN GLG1 GLIPR1 GLIS3 GLOD5 GLTP GLYCTK GMDS GMPR GNRH1 GOLM1 GOLPH3L GOLT1A GP2 GPA33 GPD1L GPD2 GPIHBP1 GPR143 GPR15 GPR15LG GPR160 GPR183 GPR3 GPR35 GPR39 GPR55 GPR84 GPRC5C GPRIN2 GPT GPX2 GRAMD1C GRAMD2B GRB7 GRHL2 GRIK1 GRIK4 GRIN2B GRINA GRTP1 GSC GSDMB GSTA1 GSTO2 GUCA2A GUCA2B GUCY2C GYPC H1-5 H3C10 H3C6 H3C8 HACD3 HAPLN1 HAS3 HAVCR1 HDAC1 HDHD3 HELLS HEPACAM HEPACAM2 HES2 HGD HHIP HHLA2 HIC1 HIGD1A HIVEP2 HK3 HMGCS2 HMX3 HNF1A HNF1B HNF4A HNF4G HOMER1 HOMER3 HOOK2 HOXA1 HOXB9 HOXC6 HOXD1 HOXD8 HPDL HRCT1 HS3ST1 HSBP1L1 HSD11B2 HSD17B2 HSH2D HSPA8 HTR2B HTRA3 ICAM1 ICAM4 ID4 IFI35 IFITM3 IFNLR1 IGF2BP2 IGFBP3 IGFBP4 IGSF9 IHH IKBKE IKZF3 IL11 IL17RB IL17RE IL17REL IL1R1 IL1R2 IL1RAP IL21R IL22RA1 IL23R IL2RB IL2RG IL32 IL37 IL6 IL6ST ILDR1 IMPDH1 INAVA INCA1 INF2 INPP5J INSL5 IP6K2 IQGAP3 IRF6 ISG20 ISL1 ISLR ISX ITGA6 ITGB6 ITGB7 ITIH3 ITLN1 ITM2C ITPKA ITPRID2 ITPRIP IYD JCHAIN JMJD6 JPH1 JPT1 JSRP1 JUN JUP KALRN KCNAB3 KCNE1 KCNJ12 KCNJ16 KCNK1 KCNK5 KCNN4 KCTD5 KDF1 KDM6B KDR KHDC1 KIAA1217 KIAA1671 KIF12 KIF16B KIF18B KIF21B KIF22 KIF24 KIFC2 KLC4 KLF11 KLF17 KLF5 KLF7 KLHDC7A KLHL21 KLHL34 KLK1 KLK10 KLK15 KLK3 KLRC1 KNG1 KPNA7 KRCC1 KREMEN2 KRT1 KRT15 KRT18 KRT19 KRT2 KRT8 KRT9 KRTAP13-2 KRTAP5-5 KRTAP5-9 KRTCAP3 LAD1 LAMA2 LAMA3 LAMA4 LAMB1 LAMB3 LAMC2 LAMP3 LARGE2 LATS2 LAX1 LCK LCN12 LCN15 LCN2 LCOR LDHD LDLRAD3 LDLRAP1 LEAP2 LEFTY1 LGALS2 LGALS3 LGALS4 LGALS9C LGSN LIG1 LIMA1 LIME1 LIN7A LIPH LLGL2 LMCD1 LMO7 LMTK2 LOXHD1 LOXL2 LOXL3 LPAR2 LPAR5 LPCAT1 LPIN3 LRATD1 LRATD2 LRFN1 LRGUK LRP4 LRRC10B LRRC19 LRRC2 LRRC31 LRRC36 LRRC56 LRRC66 LRRC75A LRRC8D LRRFIP2 LRRN4CL LSMEM1 LTF LTK LUC7L3 LUZP2 LY75 LYPD6B LYPD8 LZTS1 MAB21L3 MAB21L4 MACIR MAFB MAFF MAGED1 MAGEL2 MAGIX MALL MALRD1 MAP2K6 MAP3K21 MAP3K8 MAP3K9 MAP4K1 MAP7 MAPK13 MARK2 MARVELD2 MARVELD3 MAST3 MAST4 MCEMP1 MCM10 MCRIP2 MCTP2 MCU MDFIC MED18 MELK MEP1A MEP1B MERTK MEST MFAP2 MFSD6L MGAM2 MGAT4A MIA2 MICAL1 MICAL2 MINK1 MISP MISP3 MKRN1 MKRN2OS MLPH MMD MMP14 MMP15 MMP19 MMP28 MND1 MNMIP1 MNX1 MOB3B MOGAT2 MOGAT3 MPPE1 MPST MPZL2 MPZL3 MRAS MRM1 MROH7 MS4A1 MS4A10 MS4A12 MS4A8 MSLN MST1 MST1R MT2A MTM1 MTMR11 MUC1 MUC12 MUC13 MUC17 MUC2 MUC20 MUC3A MUC4 MUC5B MUTYH MVP MXD1 MYADM MYBPC1 MYEOV MYH10 MYH14 MYL12B MYL5 MYO10 MYO15B MYO1A MYO3A MYO5A MYO5C MYO6 MYO7B MYOM3 MYPN MYRFL NAA40 NAA60 NAAA NADSYN1 NAGS NAMPT NAPSA NAT1 NAT2 NAV1 NCCRP1 NCKAP5 NCMAP NDFIP2 NDN NDOR1 NEBL NEIL1 NEK3 NET1 NEURL1 NEURL3 NEUROD1 NFATC1 NFIL3 NFKBIZ NGEF NGF NGFR NHEJ1 NHERF1 NHERF4 NHSL1 NHSL3 NIBAN3 NID2 NINJ1 NIPAL1 NIPAL4 NKAIN1 NKX2-2 NLRC5 NLRP2 NNMT NOL12 NOLC1 NOS2 NOSTRIN NOTCH2 NOX1 NOXA1 NOXO1 NPFF NPHS1 NPIPB15 NPNT NPTX2 NR0B2 NR1H4 NR1I2 NR3C2 NR4A1 NR4A2 NR4A3 NT5C NT5C3A NTNG1 NUAK2 NUCB1 NUGGC NUP62CL NXPE1 NXPE2 NXPE4 NYNRIN OAS1 OASL OCIAD2 OCLN ODAD3 OMP ONECUT2 OR51E2 OSBPL7 OSMR OTC OTOP2 OTOP3 OTULINL OVOL1 OXLD1 OXNAD1 OXSM P2RX1 P2RX5 P2RY2 P2RY4 P4HA3 PABPC1L PADI2 PAFAH2 PAG1 PAK4 PALM2AKAP2 PALMD PANK1 PAQR8 PARD6B PARM1 PARP12 PARP4 PARS2 PARVB PASK PATJ PAX4 PBK PBLD PBX4 PCBP3 PCDH1 PCDH18 PCDHB8 PCDHGA10 PCK2 PCSK7 PCSK9 PDE1B PDE6A PDE8A PDE9A PDK1 PDPN PDSS1 PDX1 PDZK1 PDZK1IP1 PELO PERP PEX26 PFKFB2 PFKFB3 PGAP3 PGAP6 PGCKA1 PGPEP1 PHETA1 PHF13 PHGR1 PHLDA1 PHLPP2 PI15 PI3 PIGR PIP5K1B PITPNB PITX1 PKHD1L1 PKIB PKMYT1 PKP2 PKP3 PLA2G10 PLA2G12B PLA2G2D PLA2G2F PLA2G4D PLA2G4F PLAAT2 PLAC8 PLAT PLBD2 PLCB3 PLCD1 PLCE1 PLCH2 PLD1 PLEK2 PLEKHA6 PLEKHA7 PLEKHF2 PLEKHG6 PLEKHG7 PLEKHH1 PLEKHJ1 PLEKHM1 PLEKHM2 PLEKHN1 PLEKHS1 PLGRKT PLPP2 PLPP6 PLPPR4 PLS1 PLXDC2 PLXNA2 PLXNA4 PNLIPRP2 PNPLA1 POC1A POF1B POLQ POLR1H POLR2H POU2AF1 POU2AF2 POU5F1 PPARD PPDPF PPFIBP2 PPIL2 PPP1R14C PPP1R14D PPP1R16A PPP1R36 PPT1 PRAC1 PRAG1 PRDX6 PRELID2 PRELID3B PRKAB1 PRKCG PRKCZ PRKD2 PRL PRLR PROC PROM1 PROM2 PROS1 PRR13 PRR15 PRR15L PRR5L PRRG2 PRRG4 PRRT4 PRSS12 PRSS16 PRSS22 PRSS3 PRSS8 PSCA PSD3 PSD4 PSORS1C1 PTGDR PTGDR2 PTGER3 PTGIR PTGIS PTGS2 PTH1R PTK2B PTK6 PTPN3 PTPRH PTPRR PXDC1 PXDN PYGL PYY QDPR QPCT QSOX1 RAB11FIP1 RAB11FIP4 RAB17 RAB19 RAB24 RAB25 RAB27B RAB37 RAB3IL1 RAB3IP RAB44 RAB6D RAD9A RAP1GAP RAPGEF5 RAPGEFL1 RASA3 RASAL1 RASAL3 RASEF RASL10B RASSF6 RASSF7 RAVER2 RBBP8NL RBM47 RBMS1 RBP2 RCVRN RD3 RDH13 REG4 REN RENBP REP15 RETN RETNLB RETREG1 RFX2 RFX6 RGS16 RGS4 RHBDF1 RHBDL2 RHEX RHOH RHOV RHPN2 RIMKLA RIN3 RIOK3 RIPK3 RIPK4 RMI1 RNASEK RNF103-CHMP3 RNF122 RNF128 RNF144B RNF186 RNF223 RNF227 RNF43 RNF5 ROPN1 RORC RPS6KA1 RPS6KA2 RRAD RREB1 RSPH3 RTKN2 RUFY4 RUNDC1 RUNDC3B RUNX1 RXFP4 S100A12 S100A14 S100A8 S100A9 S100P SACK1B SACK1E SACK1F SACK1G SALL1 SAMD13 SAMHD1 SAP25 SAPCD2 SATB2 SAXO5 SCEL SCGB2A1 SCIN SCML4 SCNN1A SCNN1B SCNN1G SDC1 SDCBP2 SDR16C5 SEC14L2 SELENBP1 SELENON SEMA4D SEMA4G SEMA6B SEMA6D SEPTIN1 SEPTIN12 SERINC2 SERPINA9 SERPINB5 SERPINE1 SERPINH1 SFN SFTPA2 SFXN1 SGK2 SGO1 SGPP2 SH2D3A SH2D6 SH2D7 SH3BGRL2 SH3BP1 SH3RF1 SH3RF2 SHD SHH SHISAL2A SHROOM1 SIAE SIDT1 SIGIRR SIGLEC10 SIGLEC6 SIPA1L3 SIRAL1 SIRPG SIRT6 SIRT7 SIX2 SLC13A2 SLC15A1 SLC15A3 SLC16A5 SLC16A9 SLC17A4 SLC17A9 SLC18A1 SLC19A2 SLC22A14 SLC22A23 SLC23A1 SLC23A3 SLC25A32 SLC25A34 SLC25A38 SLC25A48 SLC26A2 SLC26A3 SLC27A2 SLC28A2 SLC29A2 SLC2A1 SLC2A3 SLC30A10 SLC35A3 SLC35B2 SLC35B3 SLC35B4 SLC35D1 SLC35D2 SLC36A1 SLC37A1 SLC37A4 SLC39A4 SLC39A5 SLC3A1 SLC41A2 SLC44A3 SLC44A4 SLC45A3 SLC47A2 SLC4A4 SLC4A9 SLC51A SLC51B SLC52A1 SLC52A3 SLC5A1 SLC5A10 SLC5A12 SLC5A9 SLC60A1 SLC6A14 SLC6A19 SLC6A20 SLC6A7 SLC7A11 SLC7A5 SLC9A1 SLC9A2 SLC9A3 SLC9A8 SLCO2A1 SLCO4C1 SLFN12 SMAGP SMIM15 SMIM22 SMIM24 SMIM3 SMIM31 SMIM32 SMIM5 SMPD2 SMPD3 SMPDL3A SMPDL3B SMTNL2 SNAPC2 SNORC SOCS3 SOCS6 SOD2 SORL1 SOWAHA SOWAHB SOX17 SP6 SPAG1 SPAG5 SPARC SPATA2 SPATA6L SPC24 SPDEF SPECC1 SPHK1 SPIB SPINK1 SPINK4 SPINK5 SPINK6 SPINT1 SPINT2 SPMIP4 SPNS3 SPRED3 SPSB4 SPTBN5 SQOR SRI SRMS SSTR1 SSUH2 ST14 ST3GAL4 ST6GALNAC1 ST6GALNAC5 ST6GALNAC6 STAP2 STARD10 STARD4 STAT3 STK24 STK38L STON1-GTF2A1L STRBP STX19 STXBP2 STYK1 SULT1A1 SULT1B1 SULT1C2 SULT2A1 SULT2B1 SVOPL SYCE1 SYNE4 SYT8 SYTL1 SYTL2 SYTL5 TACO1 TAT TBC1D16 TBPL2 TBX1 TBX10 TBX3 TCF15 TCL1A TDRD5 TEAD4 TEDC1 TEP1 TERT TESK2 TESPA1 TEX10 TEX11 TFF1 TFF2 TFF3 TFPI2 TGFA TGFB3 TGFBI TGM1 THBS1 THBS2 THSD4 THY1 TIMP1 TIMP4 TINAG TIPARP TJP3 TLCD4 TLDC2 TLE4 TLR10 TLR5 TM4SF18 TM4SF20 TM4SF5 TM6SF2 TMC4 TMC5 TMC7 TMCC3 TMCO1 TMED6 TMEM125 TMEM139 TMEM144 TMEM164 TMEM171 TMEM176B TMEM184A TMEM200A TMEM234 TMEM255A TMEM37 TMEM43 TMEM45A TMEM45B TMEM50B TMEM61 TMEM63B TMEM63C TMEM72 TMEM82 TMEM88 TMEM92 TMIGD1 TMOD4 TMPRSS2 TMPRSS3 TMPRSS4 TMPRSS6 TMPRSS7 TNFAIP6 TNFRSF10D TNFRSF13B TNFRSF13C TNFRSF18 TNFRSF25 TNFRSF9 TNFSF10 TNFSF11 TNFSF4 TNFSF9 TNNC1 TNNC2 TNNT2 TNS4 TONSL TOP6BL TOR4A TOX3 TP53I3 TP53INP1 TP53INP2 TPBGL TPD52 TPMT TPRN TPSAB1 TPSD1 TPSG1 TPST1 TRAF3IP3 TRANK1 TRAPPC14 TREH TREM1 TRIM13 TRIM15 TRIM29 TRIM31 TRIM36 TRIM40 TRIM54 TRPM5 TRPM6 TRPV3 TSEN54 TSLIG3C TSPAN1 TSPAN8 TSPEAR TTC13 TTC22 TTC24 TTC39A TTC39B TTC6 TTLL6 TUBA4A TUBAL3 TUBB3 TUBE1 TWIST2 TXK UBALD2 UBD UBE2C UBE2T UGT1A1 UGT1A10 UGT1A8 UGT2B7 UGT8 UMODL1 UNC13D UNC5CL UPK3A UROS USH1C USP53 VAV3 VCAN VDR VENTX VGLL3 VIL1 VILL VIM VIPR1 VPREB3 VRK3 VRTN VSIG10 VSIG2 VWA3B VWF WDR3 WNT10A WNT4 WSCD1 WWP2 XDH XIRP1 XRCC3 XXYLT1 YBX2 YBX3 YWHAG ZACN ZAP70 ZBP1 ZBTB21 ZBTB7B ZBTB7C ZC3H12D ZDHHC12 ZDHHC23 ZFAND2B ZFP36 ZFP36L1 ZFYVE27 ZG16 ZG16B ZMAT3 ZMYND8 ZNF101 ZNF165 ZNF169 ZNF253 ZNF296 ZNF331 ZNF385A ZNF429 ZNF43 ZNF438 ZNF469 ZNF490 ZNF518A ZNF552 ZNF575 ZNF600 ZNF675 ZNF69 ZNF701 ZNF708 ZNF726 ZNF763 ZNF774 ZNF821 ZNF823 ZNF841 ZNF91 ZSWIM3 ZWINT ZYG11A ZZEF1
Column: capr-22-0258_supplementary_table_3_suppst3.xlsx-Updated_Gene_Analysis_-_Sig_Gen-Unnamed_1
Caption: Click here for additional data file

Paper: PMC9623234
